Gene lists read by software from the paper's tables and supplementary files (Rummagene). Names were converted to human gene symbols, whatever the organism studied; row order is not kept.

Genes (23): SLC13A1 ALX4 MYH3 OTX2 ZIC2 WNT10B SLC35A3 PRKG2 TWIST1 MRC2 PIGH KDM2B MYBPC1 CEP250 RXFP2 GON4L FGFR3 ALPL FGD3 CYP26C1 SUOX AGRN TBXT
Column: 12711_2025_Article_1002.nxml-Table_1-Breed

Genes (27): COL2A1 CLCN7 ZEB2 COL1A1 HOXB13 CHRNB1 LAMB1 GNPAT SLC4A2 MAP2K2 OBSL1 EVC2 LRP4 DMP1 IARS1 FGFR2 FGFR3 FANCI HOXD1 RNF11 FBN1 PRICKLE1 AICDA AR MOCS1 RSPO2 ACAN
Column: 12711_2025_Article_1002.nxml-Table_1-Gene

Genes (14): IL16 PRDM10 ITGAE NFE2L1 CD4 LRP4 COL1A2 COL2A1 CNTNAP1 KMT2C COL1A1 PTPN9 PDGFRA ABCC8
Column: 12711_2025_Article_1002.nxml-Table_2-Breed

Genes (5): COL2A1 AR CCT3 PPIB SLC40A1
Column: 12711_2025_Article_1002.nxml-Table_2-Gene

Genes (24): ARHGAP22 OPN4 BMPR1A GPRIN2 WAPL GDF2 ANTXRL GLUD1 ZNF488 ANXA8L1 MAPK8 SYT15B GRID1 PTPN20 LDB3 ADIRF WDFY4 SHLD2 RBP3 SNCG MMRN2 FRMPD2 FAM25A GDF10
Column: 12711_2025_1002_MOESM3_ESM.xlsx-NCBI_RefSeq_Annotation_GCF_0022-Unnamed_3

Paper: PMC12465177
